Source: Rummagene, which extracts columns of genes from supplementary tables. Genes are given as human symbols even where the study used another organism, and not in the table's order.

Genes (6): PARP14 PARP1 PARP2 TIPARP PARP3 PARP10
Column: or-48-06-08428.nxml--PARP_family_member
Caption: family enzymes exhibit poly-catalyzed enzymatic activity, whereas others are characterized by mono-catalyzed enzymatic activity (**Table II**)  PARP-associated catalyzed enzymatic activity and inhibitorsPARP1PARP2PARP3Tankyrase-1Tankyrase-2PARP7PARP10PARP14PARP Activiator

Paper: PMC9608312
